Paper: PMC7995263
Gene lists read by software from the paper's tables and supplementary files (Rummagene). Names were converted to human gene symbols, whatever the organism studied; row order is not kept.

Column: 1984-3143-ar-17-4-e20200552.nxml--Unnamed_1
Caption: **Table 4**  Functional classification of proteins identified in the uterine fluid of Cyclic and Fragment mares by KOG DatabaseSERPINB1FGBTFCFBHXFGG
Genes (6): CFB, FGB, FGG, HPX, SERPINB1, TF
